Source: Rummagene, which extracts columns of genes from supplementary tables. Genes are given as human symbols even where the study used another organism, and not in the table's order.

Genes (20): NR3C2, GLDC, POLI, GFPT2, SBK1, E2F7, EYA2, HLF, ADAMTS3, PRSS21, GRHL2, TCF21, CTHRC1, WNT5A, DPYSL2, PCLAF, SOX9, MAL, ABI3BP, ADRA2A
Column: 13048_2020_Article_722.nxml--DEG
Caption: 6468, 14,**3**  differentially expressed genes of hsa- mir-30a-5p in ovarian cancer tissues and normal ovarian tissues in GSE18520 dataset (Top 10)up-regulated genesGLDCMALPRSS21GRHL2CTHRC1EYA2SOX9E2F7KIAA0101SBK1down-regulated genesGFPT2ADAMTS3WNT5AHLFDPYSL2NR3C2ADRA2ATCF21ABI3BPPOLI

Paper: PMC7532093
